Paper: PMC11608855
Gene lists read by software from the paper's tables and supplementary files (Rummagene). Names were converted to human gene symbols, whatever the organism studied; row order is not kept.

Column: bmb-57-11-503-supple2.xlsx-Up-Supplementary_Table_1_List_of_differentially_expressed_genes_DEGs_shown_in_Figure_2B
Genes (361): AARS1, ABCB6, ABCC5, ABHD12, ACP2, ACSL3, ADCY2, ADD2, ADM2, AGTRAP, ALDH1L2, AMBP, AMH, ANKRD10, ANKRD11, ANO10, APC2, APMAP, APOC1, APOE, ARHGAP4, ARHGAP45, ARHGAP9, ARMC5, ATF5, ATG9A, ATP1A2, ATP6V0A1, ATXN7L1, B3GALT5, B3GNT7, B4GAT1, BAZ2B, BCAP31, BCAT1, BEND6, BRCA1, BTBD17, C2orf69, CACNG8, CAMKV, CARS1, CASP2, CBX2, CD276, CDH3, CDK10, CDS1, CHAC1, CHGA, CHID1, CHPF, CHTF18, CILP2, CNOT12, COL18A1, COL26A1, COL4A2, COLGALT1, COMMD7, COX6A1, CTSD, CUTA, CYP20A1, DCAF16, DDR2, DDT, DDX11, DDX17, DGCR8, DHCR24, DHCR7, DHFR, DHRS2, DNASE2, DOK1, DSEL, DST, DTX3, E2F1, E2F2, EBP, ECI1, EIF4EBP1, EME2, ENO2, ENOSF1, ERCC2, ETV5, FADS1, FADS2, FAM217B, FAM219B, FAT3, FBLN1, FBN2, FDPS, FGD6, FGFBP3, FOXRED2, GAA, GABBR1, GANAB, GATAD1, GDF11, GIGYF1, GLG1, GLMP, GNB3, GPAT4, GPT2, GRIPAP1, HAPLN3, HAX1, HEPH, HILPDA, HLA-DQB1, HLA-DRB1, HM13, HMGCR, HMOX1, HSPG2, IDH3B, IFITM1, IFITM2, IGDCC3, IKBKE, INHBE, ITGB5, JAKMIP2, JDP2, KAT2A, KCNK5, KIAA0319L, KIF1A, KIF22, LAMA1, LAMB2, LAMP1, LARGE2, LARS1, LDLR, LGALS3BP, LOC124901232, LOC124906092, LPAR4, LRAT, LRIG2, LRP8, LRRC2, LRRC8B, LRRFIP1, LTB4R, LYRM2, LYRM7, MAN2B1, MARCHF6, MAT2A, MCM5, MCM7, MEGF8, MEPCE, MEX3A, MFGE8, MFSD12, MGMT, MINDY2, MKLN1, MMP15, MMP9, MOCOS, MPP2, MRC2, MRNIP, MT-ATP6, MT-ATP8, MT-CO2, MT-CO3, MT-CYB, MT-ND2, MT-ND3, MT-ND4L, MT1E, MT1F, MT1G, MT1H, MT1M, MT1X, MT2A, MVD, MVK, N4BP3, NAPEPLD, NCAPH2, NCLN, NCOA7, NDRG2, NDUFB9, NFATC2IP, NIBAN1, NISCH, NMRAL1, NOP56, NQO2, NR4A2, NRN1L, NT5DC2, NUP210, OLFML3, OSTM1, OTUD5, P2RY1, P3H1, PABPC1L, PATZ1, PCDH1, PCED1A, PCK2, PCYOX1, PDPR, PDRG1, PDZD4, PGGHG, PHGDH, PIEZO1, PIGM, PIK3C2A, PIM2, PLA2G3, PLCXD1, PLD3, PLEKHG4B, PLPP2, PLXDC2, PLXNB1, PMEL, POFUT1, POFUT4, POR, POU6F1, PPP2R3C, PRDM14, PRICKLE1, PRKX, PROCA1, PRR11, PRSS8, PSAP, PSAT1, PSMG3, PSPH, PTDSS2, PTP4A3, PTPRF, PTPRS, PXDN, PYCR1, QPRT, QSOX1, RAB17, RAB3B, RAB3GAP2, RASL11B, RCN1, RECQL4, REL, RHBDD3, RIMS3, RNF149, RPS6KB2, RYR1, SCD, SCG3, SDF4, SELENOV, SEMA3A, SERPINH1, SETD5, SEZ6L2, SHMT2, SIRT7, SLC1A4, SLC1A5, SLC22A23, SLC25A37, SLC26A6, SLC29A2, SLC2A11, SLC2A8, SLC35B4, SLC35H1, SLC38A10, SLC38A2, SLC38A7, SLC3A2, SLC43A1, SLC6A9, SLC75A1, SLC7A1, SLC7A11, SLC7A3, SLC7A5, SORL1, SOX12, SPOP, SPPL2B, SPSB3, SPTAN1, SQLE, SREBF1, SRRM2, STARD3, STC2, STX16, SYNE2, SYNE4, TAF1C, TBCD, TCN2, TEDC2, TERF1, TET1, THY1, TMC6, TMEM161A, TMEM192, TMEM245, TMEM259, TMEM37, TNFRSF1A, TRAP1, TRDN, TRIB3, TRIM56, TRIML2, TRNP1, TSC22D3, TSPAN4, TTC17, TTC3, TTLL4, TTN, TUFM, TUT7, UGGT1, ULK1, ULK3, VCAN, VRTN, WARS1, WDR90, XRCC2, XYLT2, ZDHHC22, ZNF219, ZNF431, ZNF605, ZNF608, ZNF714, ZNF721, ZNF730

Column: bmb-57-11-503-supple2.xlsx-Down-Unnamed_0
Genes (776): AAMP, ABCC11, ACAT1, ACSL5, ACTA1, ACTA2, ACTC1, ACTG2, ACTL6A, ACTR2, ACTR3, ADAMTSL3, ADCY6, ADGRA2, AEN, AFF1, AHNAK, AK6, AKIRIN2, AKT1, ALDH1A3, ALPG, AMOTL2, ANK1, ANKH, ANKRD1, ANKRD33B, ANTXR2, ANXA1, ANXA4, ANXA5, AP2A1, AP3S1, AP5B1, APAF1, APEX1, APIP, APLN, ARC, ARCN1, ARF1, ARFGAP3, ARFGEF1, ARHGEF17, ARID1B, ARL4A, ARL4C, ARL6IP1, ARMC8, ARMCX3, ARPC1A, ARPC1B, ARSB, ASCC3, ASNSD1, ATF3, ATF6B, ATG3, ATOSB, ATP2B3, ATP5MK, ATP5PD, ATP6V1C1, ATXN2L, AZIN1, B4GALT5, BAX, BBC3, BBS9, BCL10, BCL3, BCL6, BDNF, BET1, BHLHE40, BICRAL, BLNK, BMPR2, BOLA3, BRD1, BRMS1L, BSDC1, BTBD19, BTF3L4, BTG1, BTG2, BZW2, C1QBP, C2CD5, C4orf51, CAB39, CACNA2D1, CADM1, CALM2, CALML3, CAMK1, CAPN7, CAPZA2, CASK, CAT, CAV1, CAVIN1, CBFB, CBX4, CC2D1B, CCDC71L, CCDC90B, CCN1, CCN2, CCN4, CCT4, CD9, CDC42, CDC42EP4, CDH11, CDH13, CDH2, CDIP1, CDK17, CDK7, CDKN1A, CDKN2B, CEBPZOS, CELF2, CELF4, CERS2, CFL2, CHCHD1, CHCHD3, CHIC2, CHMP4B, CIMAP3, CIPC, CITED2, CLCF1, CLIC1, CLINT1, CLIP3, CNBP, CNN1, CNN3, CNTNAP2, COG3, COL16A1, COL1A1, COL1A2, COL3A1, COL5A1, COL6A3, COL8A1, COMMD6, COPB1, COPS7A, CORO1C, COX17, CPE, CPEB1, CPEB2, CRABP2, CREB5, CRTC2, CRYAB, CSF1, CSGALNACT1, CTBP1, CTNNB1, CTSC, CTSF, CTSV, CX3CL1, CYFIP2, CYP26A1, DACH1, DACT1, DAPK1, DAZAP2, DCN, DCP1B, DCTN6, DDB2, DDX47, DENND5A, DHX9, DLK1, DLX1, DLX2, DNA2, DNAJA1, DNAJA2, DNAJB5, DNAJB9, DNAJC19, DPH6, DPM1, DPP6, DPY19L1, DRAM1, DRC11, DSC1, DTD1, DTNA, DUSP14, DUSP5, DVL2, E2F7, ECM1, EDA2R, EEF1A1, EFNB1, EGR1, EGR2, EGR3, EHMT1, EI24, EIF1AD, EIF1B, EIF2AK3, EIF3E, EIF3M, EIF4A2, ELAVL1, ELOC, EMP1, EMP3, EMX2, ENC1, ENY2, EPHA2, EPS8, EPS8L2, ESD, EVI5, EXOSC9, EXT1, FABP5, FABP7, FAM110B, FAM3C, FAM43A, FAXC, FBXO22, FDXR, FEZF1, FGF2, FGFRL1, FHL2, FJX1, FKBP1C, FLRT3, FLYWCH1, FN1, FNDC3B, FOS, FOSL1, FOSL2, FOXG1, FOXI3, FOXJ1, FOXK1, FRMD6, FURIN, G3BP2, GABARAPL2, GADD45A, GADD45B, GALNT2, GAS6, GCNT4, GDF15, GDNF, GLOD4, GLRX3, GLS2, GNAI2, GNAS, GNB2, GNL2, GOLIM4, GPC1, GRAMD4, GREM1, GRIN2C, GSK3B, GTF2A1, GTF2H5, GTPBP2, GUCA1C, H1-0, H2AC25, H2BC12, H3-5, H3Y1, HAT1, HBP1, HDIP1, HERC5, HES1, HEXIM1, HIBADH, HIF1A, HIPK3, HNRNPA2B1, HNRNPA3, HNRNPAB, HNRNPH3, HNRNPM, HOXA3, HOXA5, HOXC6, HS6ST1, HSPA1A, HSPA2, HSPA8, HSPB8, HTATSF1, HTR1A, IARS2, IER3, IER3IP1, IER5, IER5L, IFFO2, IFT20, IGFBP3, IGFBP7, IGIP, IKBIP, IL11, ILF2, ILRUN, INKA2, INPP5D, INTS13, IRF2BP1, IRX1, IRX2, IRX5, ISCU, ITM2B, ITM2C, ITPRIPL2, JAK1, JKAMP, JUN, JUNB, KCMF1, KCTD3, KCTD5, KDM3B, KDM7A, KIF21A, KIFC3, KITLG, KLF10, KLF13, KLF4, KLF6, KLF7, KLF9, KLHL34, KRCC1, LBH, LDLRAD4, LEO1, LFNG, LGALS1, LGMN, LIF, LIMA1, LIN9, LLGL1, LMNA, LOC107984365, LOC107984936, LOC107986346, LOC112268080, LRATD2, LRRC61, LSM6, LTBP3, LURAP1L, LYN, LYPD1, LYPLA1, LZTS2, MAF, MAGEL2, MAP1LC3A, MAP2, MAP2K1, MAP6, MAPRE1, MBNL1, MBNL2, MCTS2, MDM2, MECOM, MEF2C, MEF2D, MEIS1, MEIS2, MEST, MEX3B, MEX3C, MGAT2, MITD1, MIX23, MLLT3, MMADHC, MMP10, MMP14, MN1, MNAT1, MNS1, MOB1A, MRPL13, MRPL16, MRPL32, MRPL33, MRPL35, MRPL39, MRPL49, MSX1, MT1B, MTX2, MYC, MYL12A, MYL12B, MYO1E, MYOF, NACC2, NAV3, NCAM1, NCEH1, NCOA6, NDUFB3, NDUFB5, NDUFB6, NDUFC1, NECAP1, NEDD4, NEFL, NFIB, NFIX, NHLH2, NHSL3, NID1, NKAPL, NNAT, NOL7, NOP16, NOPCHAP1, NPPB, NR2F1, NR2F2, NR4A2, NRAS, NSUN2, NTN1, NUAK1, NUAK2, NUDT15, NUDT21, NUMBL, NUP205, NUP37, OAF, OAT, OAZ1, OSR1, OVOL1, PAIP2, PALLD, PAM, PARD6G, PARG, PCBP1, PCDH19, PCDH7, PCDHB5, PCNP, PDCD2L, PDCD5, PDCD6IP, PDE4A, PDGFB, PDGFC, PDPK1, PDZRN3, PEG3, PFDN4, PGAM1, PGGT1B, PHF21A, PHLDA1, PHLDA2, PHLDA3, PICALM, PIK3CD, PIM1, PKDCC, PLA2G4A, PLAAT3, PLAU, PLEKHH3, PLK2, PLK3, PMAIP1, PMEPA1, PMP22, POLH, POLR2B, POU3F1, PPIB, PPIC, PPL, PPM1D, PPP1R10, PPP3CA, PPP3R1, PPP4C, PPP4R2, PPP4R3A, PPTC7, PRDM1, PRDX3, PRICKLE2, PRKAB2, PRKG2, PROCR, PRRG1, PRRX1, PRSS23, PSMA3, PSMA5, PSMD6, PTGR3, PTGS1, PTPRE, PTTG1, PURA, RAB10, RAB11A, RAB11FIP4, RAB14, RAB1A, RAB38, RAB5C, RAB6B, RAB7A, RABGGTB, RACGAP1, RAD23B, RAF1, RALGDS, RAMAC, RAP1B, RAP2B, RASA1, RASD1, RASSF1, RASSF3, RCC1, RCC2, RDH10, RETSAT, REXO4, RGMB, RGS16, RHEX, RHOB, RHOU, RIN2, RIPOR1, RIPOR2, RNF11, RNF130, RNF145, RNF19B, RPIA, RPL17, RPL23A, RPL30, RPL34, RPL36AL, RPS27L, RPS4Y1, RRM2B, RUNX2, RWDD2B, S100A10, S100A6, SAMD1, SAT1, SBDS, SCAND3, SCN1B, SCN5A, SCP2, SCRN1, SDHB, SDHD, SDR42E1, SEC11C, SEC61B, SEC61G, SEH1L, SEM1, SEPTIN7, SERINC5, SERPINE1, SERTAD1, SERTAD2, SERTAD4, SESN1, SESN3, SF3B6, SFN, SGCD, SGMS2, SH3PXD2A, SHOX2, SLAIN2, SLC12A2, SLC20A1, SLC23A2, SLC25A3, SLC25A4, SLC25A5, SLC44A1, SLC52A1, SLC6A6, SLC71A1, SMG7, SMIM15, SMIM26, SMS, SNAI3, SNRNP40, SNRPF, SNX3, SOCS1, SOX15, SOX21, SOX5, SOX9, SP5, SPARC, SPP1, SPRY2, SRSF1, SRXN1, SSB, SSBP3, STK17A, SUB1, SULF2, SUMO1, SUMO2, SUN2, SUSD6, TAF7, TAFA5, TAGLN, TAGLN2, TANC1, TANK, TAOK3, TBX15, TCEA1, TCERG1L, TDP2, TDRD7, TEAD3, TEF, TENM4, TFAP2A, TFB2M, TGFBR3, THBS1, THOC3, THRA, TIGAR, TIMP3, TLE4, TM7SF3, TMA7, TMED2, TMEM121, TMEM59, TMEM64, TMSB4X, TNC, TNFRSF10A, TNFRSF10B, TNFRSF10D, TNFRSF12A, TNNT2, TNS1, TOB1, TP53, TP53I11, TP53INP1, TP53INP2, TRIAP1, TRIP13, TSC22D1, TSFM, TSHZ1, TSLIG3B, TSPAN7, TSTD1, TTYH3, TUBB6, TWF2, TWIST1, TXN, TXNRD1, TYMS, UBALD2, UBASH3B, UBC, UBE2B, UBE2D1, UCKL1, UFM1, UNC5B, USF2, VANGL2, VAPA, VASN, VCP, VDAC1, VGF, VGLL3, VIM, VWCE, WASL, WBP11, WDR1, WDR26, WEE1, WRNIP1, XPC, YRDC, ZBTB4, ZC3H7B, ZCCHC24, ZDHHC8, ZEB2, ZFAND3, ZFHX3, ZFHX4, ZFP36L2, ZFP57, ZMAT3, ZNF146, ZNF208, ZNF229, ZNF257, ZNF300, ZNF423, ZNF502, ZNF560, ZNF561, ZNF572, ZNF578, ZNF619, ZNF703, ZNF706, ZNF726, ZNF736, ZNF850, ZNRF3, ZRANB2, ZSCAN25
